Paper: PMC7565326
Gene lists read by software from the paper's tables and supplementary files (Rummagene). Names were converted to human gene symbols, whatever the organism studied; row order is not kept.

Column: cancers-12-02616.nxml--Gene_or_Region
Caption: regulation, cell cycle progression, DNA damage repair, and a variety of other processes [3,4,9,12,13,14,15,16,17,18,19,20,21,22,23,24,25,26,27,28] (**Table 1**)  Coordinates and functions of MEN1 domains and interacting proteinsMEN1 DomainsNTDThumbPalmFingersNLS1NLS2NLS3NES1NES2MEN1 Interacting ProteinsKMTA2 (MLL1)LEDGFJunDHLXB9SMAD3MYCPEM (mouse)NF-kB subunitsSIRT1SIN3AHDAC1PRMT5FANCD2RPA2
Genes (13): FUZ, RPA2, SMAD3, PRMT5, MYC, HDAC1, MNX1, PSAT1, PSIP1, SIRT1, FANCD2, KLK10, SIN3A
